Paper: PMC9604171
Gene lists read by software from the paper's tables and supplementary files (Rummagene). Names were converted to human gene symbols, whatever the organism studied; row order is not kept.

Column: ijms-23-12450.nxml--GENES; ijms-23-12450.nxml--Gene
Caption: of the Hedgehog pathway with respect to patients with an immature CD19+/CD81+ PCs profile (**Table 4**)  Digital PCR validation of the 10 HH genes signature across the prospective NDMM patients’ cohort. A prospective cohort of 22 patients was employed to validate the ddPCR assay on CD138+ plasma cells. An immunophenotypic characterization of the neoplastic clone permit the stratification according to their differentiation status. In particular, 10 out of 22 were CD19+/CD81+ (CLU1—immature/less differentiated phenotype) and 12 out of 22 were CD19-/CD81- (CLU2—mature/more differentiated phenotype). Screening of these patients with the 10 HH-genes signature confirms their differentiation status. Indeed, the comparison of the absolute quantification values between the two groups highlights the overexpression of 10 HH genes signature in CD19-/CD81- patients, the most differentiated groupGLI1PTCH1SMOIHHPTCH2SHHGLI3GLI2DHHSUFU
Genes (10): DHH GLI1 GLI2 GLI3 IHH PTCH1 PTCH2 SHH SMO SUFU
